Source: Rummagene, which extracts columns of genes from supplementary tables. Genes are given as human symbols even where the study used another organism, and not in the table's order.

Genes (23): ADCK2, CCDC112, DBNDD2, GPBP1, HAT1, HLA-A, ITGB5, KLHDC4, LYRM1, MED4, NFE2L2, PPP1R11, PSMB9, PSMC6, RBCK1, SF3A1, SOD2, SPAG9, TAX1BP1, TMEM158, TUBG2, TYW1B, USP16
Column: 12864_2018_4698_MOESM3_ESM.xlsx-Feuil1-Unnamed_1
Caption: (corrected P = 0.05/ (1211 × 6291) = 6.56 × 10− 9) (Additional file **3**)  Significant phenotypic correlations between DNA methylation and gene expression levels (n = 78). List of all 78 probe pairs that showed a significant (P ≤ 0.05) phenotypic correlation between DNA methylation and gene expression levels. (XLSX 19 kb)

Genes (34): ADAMTS2, AP2M1, ATP11A, BTNL2, BTNL8, CASKIN2, CCDC57, CORO1C, ELOVL6, GPANK1, GTF2H1, KRT23, LAP3, LDLRAD3, LYPLA2, NR2F2, NRN1, NSUN4, PRR5, RANBP3, SCNN1A, SGSM1, SLC2A8, SLC6A15, TAP1, TCF7L2, THBS2, TNXB, TRIM4, TRPM6, TRPV1, U2AF1, WDR27, ZFYVE28
Column: 12864_2018_4698_MOESM3_ESM.xlsx-Feuil1-Unnamed_5

Paper: PMC5921553
